Gene lists read by software from the paper's tables and supplementary files (Rummagene). Names were converted to human gene symbols, whatever the organism studied; row order is not kept.

Genes (2364): KL, ITGA10, LPAR6, SMPD4, ENO2, PDIA3, U2AF2, CALR, LAMB1, CYP4X1, PROC, TPP1, LAMP3, TPM3, POLR1C, CLDN4, RET, AMOTL1, ATG12, EYA1, VIPR1, CARD6, ALDH1B1, SPRY1, CCL20, IL1RAP, ABLIM1, TNFAIP3, EEA1, SGSH, MAD2L2, TSPO, RPL23, TGFB1, CXCL14, FLNC, GSTO2, POLR2B, APPL1, MYLK, PSAPL1, RPLP2, PREX1, HAGH, F3, RPL28, ARSG, VEGFC, PFKFB3, UBE4B, ALCAM, PLCG1, POLR3D, SERPINB5, BAX, PTPRJ, MBTPS1, GGA2, GSTA4, EXOSC5, LSM2, POLR2E, GAA, TENT4A, MGAT1, CFI, PDGFD, SNRPC, SPRED2, ABAT, SSH1, ACAT2, CREB1, ARPC1B, DVL2, STIM2, STAT2, CLNS1A, ME1, TKFC, THOC2, OR52E2, GRHPR, SNAI1, NOTCH1, WNT16, TBL1X, NOS1, ITGA4, SEMA5B, ALDH3B2, CERS2, EPHB2, COL6A2, SPN, FLI1, HSPB1, DNM1, TLN2, PTK2B, PABPC1, VTA1, MRPL33, LTBP1, IRF5, TAS2R5, PIGL, ROCK1, RPS2, CPEB1, B4GALT4, CARD9, LDLR, DIAPH2, MAPKAPK2, ITGA11, THOC3, THRA, THOC5, ICAM3, NPFFR2, GNA11, JAM3, SEMA4G, KEAP1, CARS2, SLIT3, LHB, ANK1, MTREX, PPT1, TUBB3, TCIRG1, CNGA1, EXOSC8, ATP6V0A1, EFNA5, ABCB1, VEGFA, SLC25A5, CTSS, EIF4G2, DARS2, RNF185, PPP2R5B, SRGAP2, MFNG, THOC1, USP8, HERC3, WNT11, CHRNB1, IRAK2, CTSO, MYH9, ESR1, CA8, ALDH3A2, DNAJB2, MEIS1, LAPTM4B, FGD3, SEC61B, CDC16, MAP3K7, RPS25, ALG11, UNC13B, PSMC4, PPP1R12A, LAMA3, VARS2, PDGFA, ITGB8, SIRT1, SEMA3E, ETS1, CERS6, IL7, PFKP, CSNK2A1, TAB1, SELENOI, EIF4A2, SNU13, TACC3, CUL4A, TNFRSF10D, MITF, ST6GALNAC1, GPC4, STX1B, USP39, LSM3, ARHGDIA, SSX2IP, EPHA2, SRP72, ACSL3, OR2S2, MAP3K20, ATP2B4, CLOCK, RPS13, GRIN2A, SLC36A1, TXNL4A, E2F3, ITGA7, PHKG2, BRK1, SEMA4C, PPP3CA, HOXA10, GNG11, PSMF1, GTF2H3, TP63, NFKBIZ, RPL8, PPP3CB, LSM7, CCNE2, CA9, ATF2, RAB11FIP3, EIF2B4, HNRNPU, GNPTAB, POLR2D, CD86, SRP68, NUP210, M6PR, TMSB4X, NUP85, ALOX12, MRPL34, MYH10, RHOD, CTNNBL1, NR3C1, OGT, ST14, SOCS1, SELPLG, HLA-DPA1, CFH, ROBO1, SERPINF2, DHX15, PGK1, CAV2, PDE5A, GNA15, B4GALT6, MAP2K2, RPS23, ALG5, TUBA1A, MAP3K8, RPL38, SPCS2, SGPL1, CGN, CTNND1, STING1, GIT1, PC, PTGFR, STAT5A, RAPGEF4, ID4, MRPS10, PLA2G15, MRPS2, CD68, POLR1H, PABPC4L, STK4, CERS4, EPHA6, SEH1L, WASF3, SRSF4, THBS1, MLLT1, GTF2A2, PRPF8, MAGI1, TNFRSF6B, ASAP3, HLA-A, NTSR1, MSH6, GSTM4, ACTG1, DAPK3, H2BC5, HSPA1A, PLXNA2, POLR2A, NUP155, UNC13A, CXCL10, LPAR3, RUNX2, BMP2K, CCND1, SKP1, STXBP1, MC1R, ALYREF, PDCD4, TFG, TNFRSF11B, UBE3B, MCL1, POLR3K, ST3GAL2, OSMR, PLCB2, CNOT7, CAPN2, OPRL1, MAVS, ARHGEF1, MGAT5, ETV4, MPZL1, SDC3, ERLEC1, ACAP3, ASAP2, PMAIP1, CFD, FBXO6, FARSB, MYC, TCERG1, SMPD1, KCNQ5, TNFRSF1A, TYMP, ARHGDIB, IARS2, WWP2, NCF2, AAAS, TNC, NFE2L2, ADRA2C, TNFRSF10B, SH2B1, RYR1, HKDC1, CDC25C, NUP54, IL2RB, PAK2, CA3, PDE6G, MRPL36, MED14, RPS8, SIN3A, AKR1B10, CAV1, STX4, AKT2, PGAM5, ATP6V0E1, NKX3-1, ANGPTL4, B3GALT1, E2F1, PITX2, CREB3L1, CPT1B, CXCR2, BCL3, SEC24C, HPSE, SKP2, CYBB, NCKAP1, IFNAR1, FGFR1, EFTUD2, PPP2CA, LAMA5, EDAR, RDX, RELA, PIGM, ACSL4, IL12RB2, HTR1D, DDX23, GALNT13, UBE2E3, STX8, BUB1, SH2B3, BRAF, MRPL19, SEMA3F, RARB, BIRC3, TNFRSF21, GNAI2, ALG3, GABRQ, CREB5, PABPC5, DNAJA1, B4GALT5, ASAP1, DERL1, HSPA1L, B3GLCT, TMPRSS2, AP1M1, C2orf15, DCPS, SS18, F8, EDN1, NARS2, RPL35A, IDS, IL18, BNIP1, VPS28, PLPP3, CTSH, DLAT, GPLD1, FADS2, MASP1, BMPR2, CSF1R, NFKBIE, ABCA2, XRN2, COL1A2, CPT2, FGFR2, TBKBP1, MAPK11, DMBT1, STAT3, LPAR2, HSP90AB1, TUBB4B, AXIN2, TRAF1, GNG12, HLA-B, PTGER4, CASK, INPP5D, GSTK1, RCAN2, STT3B, IQSEC2, ITGB2, ROCK2, HYOU1, RPS6KB1, DIAPH3, EHHADH, DUSP6, RPL29, BCL2L11, SLC24A1, SF3A2, LSM4, DIS3L, CAMK2G, ROBO3, PSMD4, CR2, KITLG, AQP1, CALB1, SEC11A, NUP160, SRSF2, HSPA5, RPS15, GNB2, S1PR1, CKS2, COL4A4, P4HB, PRICKLE2, ATP6AP1, PTGER3, SLC27A4, VPS25, FZD8, NOD2, CNOT9, POGLUT1, PDE3B, COL5A1, HGS, PPIE, RASSF5, TCF7, SARS2, SH3KBP1, CAPN1, MARS2, JAG1, AP1S3, PARP1, HLA-DOB, EPHB6, ELOB, PLAUR, ALG14, DNAJC6, TOB1, SLC12A5, FLNA, ARSA, CCR10, LCK, SPHK1, EPHB4, AP1B1, MGAT3, CARD8, MRPS18C, FLNB, PRPF3, PDE1C, TRIP12, ATP6V1F, P2RX7, YARS2, SEMA3D, VCAM1, THBS3, MTFMT, FGD1, APOC3, PIP5K1A, NRP1, CCNE1, DDX5, RPL7, CCNB2, NTNG2, ADCY3, ITGAV, PLAA, ACE2, FGR, PATL1, KCNB1, SGMS2, VIM, ADORA1, FGF2, AGPS, PLAAT3, DKK1, RXRA, RPL10A, BCAP31, ZEB1, PPARD, PRPF6, ZNF274, TCF3, STX3, CNTF, NUP62, ITGB4, SH3GL3, JAK3, DNAJB11, PPP1R12C, SFRP1, GPAA1, ARNT2, CDC5L, CEPT1, THRB, CTSB, PLAU, GUSB, SKIC3, MEN1, SIL1, GUCY1A2, PSMD3, TIAM1, CHMP4C, RAMP1, GALNT4, NUDT16, LSM1, PTGS1, CLDN3, RAB11FIP5, PTPRM, ADH5, TBXAS1, CTSW, MAN1A2, CBL, PTPRF, BAD, NTN4, IFNGR2, RPS3, NGEF, TBPL1, YWHAE, EPHA4, PLXNA3, ASPSCR1, CXCR1, HLA-DQB1, NECTIN2, POLR3E, MYL7, SF3B1, SLC38A1, CACNA1C, CHPT1, UBE2Z, PARD6G, COL6A1, AKR1B1, LDHD, CHMP3, SRP9, IDUA, RPL32, ADRA1B, PTGS2, OXTR, COL6A3, MRPS6, APAF1, ARHGAP35, TNFSF9, TNFRSF9, TLR4, POFUT1, CSF1, TNFRSF14, CALML3, TRAM1, TFRC, PIK3R3, AP1S1, MGRN1, CERS3, FAU, GLG1, NCOA2, AGAP2, GTF2I, RABEP1, ANGPT4, CDH15, PPARA, PRKCD, GCNT4, GSN, CDH1, SRSF3, HLA-E, PAFAH1B3, CFL1, GALNS, AP1S2, TBC1D4, YKT6, HDAC1, PVR, ANGPT1, PARD6B, SYMPK, LPAR4, IGF1R, TARS3, MYL2, E2F2, ZEB2, MRAS, FH, PRPF31, DIS3, CLTCL1, NAGPA, IL17RB, SLC1A5, UBQLN4, ATP6V0B, TSC2, PLPP2, RASSF1, UGGT2, SLC1A3, SIGLEC1, WNT2B, CTBP2, HK2, PABPC3, RAPGEF1, TXNDC5, POLR2L, RAB11B, DDX3X, PDK1, RPL4, PATJ, PIAS3, AP2S1, RGS2, CTSF, TRPM8, IL4R, NPR1, MGAT4A, PIN1, ACAP1, TRPV6, PARS2, INHBE, RFT1, CD36, POLR2G, RUNX1, PDHA1, GTF2H2C, EIF2S2, RPL30, STX2, ATP6V0A2, RPP25L, PIP4K2C, EIF3J, HNRNPK, RBX1, TAB2, C1GALT1, AP3M1, ST3GAL4, UBE2I, SCARB2, ACSBG2, FYN, GLS, CDK4, RPS11, VPS37B, VCL, RPL37A, SEC24D, MRPL32, SF3B6, LIMK2, PAK4, DDX46, ITGB6, CYLD, C1GALT1C1, KCNK5, CNTN1, RPL9, CHRNB4, PHKA2, CCNA2, VEGFB, SLC27A6, LAMP2, MRPS7, IRF7, CCL22, WNT9A, ERBIN, EIF1AX, IKBKG, GEMIN4, PDE2A, PARD3, COL4A6, GXYLT1, RNF5, SPIRE1, LAMP1, PDE3A, TEC, NEDD4, CADM3, POLR3G, CDCA5, PIM2, NFKBIB, GEMIN8, CPT1C, BCR, RPL31, EOGT, TNFRSF10A, VAC14, GNS, MAP2K6, PPP1CB, EPN1, BMF, NPR2, NSF, MGST2, ALOX5, LPAR1, TRA2B, EIF3F, HOXA11, UBQLN2, CUL2, CACNA1B, CACNA1S, RAB11FIP2, GRIN3B, BEX3, PSD4, SERPINE1, EWSR1, RPN2, CRKL, AXIN1, ALG12, MAD2L1, RARA, PYCARD, GLI1, TRPV4, CXCL8, RARS1, ACHE, SMAD6, GLA, HARS2, VAV2, CBLC, CASP3, LAMC2, ITGA5, MEFV, RPS27L, VDAC3, PLD3, LIFR, AP2A1, FZD2, GALNT10, SPINT1, SEC24B, P2RY1, STAM2, NPBWR1, XAB2, CCL27, RPL11, GCNT2, APP, SP1, RPS5, B3GNT3, SCNN1B, PARVB, ADCY9, NKD2, IL20, ALOX15B, STIM1, SRGAP1, IL1R2, PIP4K2B, MAF, KYAT1, UBR5, RRAS, TCF7L2, FAS, PIGF, EIF4EBP1, PSMB7, ATP2A2, FZD5, SKIC2, RPP21, PDGFRA, PFKL, MRPL4, RPP25, ELK1, ACVR1, MLKL, MRPL14, PHF5A, HSPA4L, IL20RA, EXOSC2, POMT1, SOCS7, GNAO1, STX10, TRIM37, RPL14, CARD11, EPN3, CD47, ZBTB16, TJP1, CST4, PLXNB3, SEMA4F, CHST10, PSMD6, GNAQ, DDIT4, FBXW7, SF3B5, BMP2, SCNN1A, SMNDC1, MAP3K4, RPL3L, HBEGF, TLR2, PIGT, PPP2R5D, SLC27A5, NPY1R, CNTNAP1, BDNF, NLRX1, AP3S2, UBE2M, PTPRB, LDHC, BMAL1, MAP2K5, TJP2, CASC3, CA13, RRBP1, FUT2, MBTPS2, PIGZ, DNM3, RPL35, UPF1, UBE2R2, FARSA, WASF1, NGFR, HSP90B1, SORT1, SLC17A5, NAPA, BMI1, RPS6KA1, EIF4B, SEMA4A, ATP6V1E2, UBE2C, POLR3B, CLTA, SDC2, RHOA, RPS20, EIF2B5, RPS24, UBA7, ABLIM2, KYAT3, HDAC10, PDGFB, SEMA4D, NTN1, EXOC3, HYAL1, COMT, ITGAE, UBE3C, TUSC3, SNAP29, CHMP2A, DVL3, RPS6, GATB, ACVR1C, CDKN2C, PARD6A, GCNT1, SRP14, EDC3, GABRG1, SCD5, MAGI3, GTF2H4, MAPK7, RAN, GJA1, DYNC2H1, GRIN2D, CUL1, TOLLIP, SEMA6B, CNOT2, TGFB2, LAPTM5, TBXA2R, UBE2W, INSR, EPB41L2, AP3B1, GALNT7, SOCS5, AGA, CLTC, CEBPA, PGAP1, ITGA2, MED13L, PSMD11, TP73, VAMP3, EXOSC10, NRXN2, RPL22, UPF3B, CXCL1, STRAP, SNAP23, RPS26, CDK6, TLR5, MDH2, DLG1, MAP3K2, SSR4, MAGED1, FPR2, EIF4E2, PBX1, CYP1A1, TACR1, INHBA, PIAS2, FUT4, EGR3, MARCKSL1, RAF1, UBE2N, DNMT3A, AQR, RAD23A, RPS15A, LRP6, TNNC2, SMPD2, IRAK1, CASP1, TNFRSF18, TNFSF14, RPL17, RAB3A, ENAH, NPC1, GALNT3, SLC3A2, IRF1, EIF1, PIWIL2, F12, ITGA1, CAMK4, SND1, SHC1, RPL5, ACER2, ADRB2, PRKG2, VAPA, HEXA, RHOBTB1, TUBB6, SNRPD1, CDC27, KCNJ2, ORAI3, STK36, SLC6A11, IL6R, ATG5, YARS1, SUGT1, CPS1, CCND2, PRPF4, IARS1, HTR7, CTSZ, RPP40, PRKCSH, MMP16, CLDN1, HMOX1, RPTOR, SLC4A2, XPO5, LAPTM4A, PFKFB4, CD63, DNAJB12, TNFRSF19, UBE2L6, PRDM4, PPP1CC, MRPS11, AP4B1, EXOSC1, CYP2J2, SPRY4, LFNG, EFNB1, MRPL27, POFUT2, RAB11FIP4, ITPR1, CISH, RANBP1, TGFA, GNPTG, MRPS18A, GNAI3, STAT4, IKBKB, ELAC2, PPP2CB, GSTO1, STAT5B, RASA1, ACVR1B, SH2D2A, UGGT1, JUN, SNRPE, EHD3, TRIP6, PSMC5, VASP, SSH3, IGFBP3, MAP2K7, ACACA, THOC6, CAMK2B, UBOX5, RASGRP2, ACTB, TAB3, PTCH1, PDGFC, RIGI, ANAPC4, CKAP4, CLDN16, ATP6V0C, NAGA, PRKCA, SLC2A1, FPR1, CXXC4, PIP5K1C, CTNNA1, NUP93, CYP24A1, XBP1, GNG4, ST6GALNAC5, DOLK, GNB5, CCR7, KCNMA1, SLC27A2, SOCS2, YWHAG, TFAP4, HARS1, ERC1, CCL28, CRB3, EIF4G1, IGF2, USE1, MET, PPP1R1B, CARS1, RPS6KB2, CA5B, ABI2, MRPL28, TFDP1, EIF3E, UGCG, MAD1L1, HLA-G, PLCB3, ACSL5, SLC8A1, CYP27A1, CNOT8, DDX42, CD276, FZD7, MAPK10, SPTLC3, PLPP1, FGFR3, PDIA6, ADORA2A, SELENOS, MMP7, ARNT, CLCF1, UBQLNL, SEMA3G, EGLN1, EPRS1, WNT5B, THBD, FUT9, C3AR1, MDH1, PPP2R2A, MRPL2, FBXW11, KAT2B, RBM22, DNM1L, JAK2, PIGX, DRD2, SMURF1, NECTIN1, PCBP1, CD40, SNF8, GAPDH, GLB1, FLT3LG, CRK, AP2A2, CLTB, NLRP1, EXOSC9, SPCS1, HRAS, BAMBI, SNRPB, DNAJA3, CTBP1, NTF4, PARN, MRPS16, EDA, MAPKAPK3, EGR2, BAG1, GALNT14, PSMB6, MAN2A1, UBE2O, IL2RG, MSN, RPL22L1, CHEK1, NEDD4L, ZYX, AQP3, CNOT6L, GBA1, KLHL13, ATP6V0D1, TWIST1, EML4, TNFSF10, PRKACB, PIGQ, ETS2, ALG2, GGA1, ANAPC11, AP4M1, P2RY2, TP53, AP2B1, PLCG2, PLXNB1, B4GALT2, FZR1, EDNRB, NCAM2, PRKX, NPLOC4, ADCY7, MGAT5B, PLD2, KAT2A, LMAN2, NRCAM, FSCN1, SMAD1, EIF4A3, TNFRSF12A, LDLRAP1, ITPKB, XPOT, EIF3I, SPCS3, PLCB4, LAMA4, ADRB1, MRPL12, GRIK2, IRS1, CCND3, EIF2AK2, CD44, LEF1, GNA13, PLCD3, ACSS2, GALNT12, NAT1, IQGAP1, VPS37C, UBE2D4, PIGG, PSMA7, CERK, PIGW, ACSL1, SSR1, LAMB3, RAP1A, EPB41, FN1, NUP37, TNFSF11, FUT3, PHAX, ANAPC13, OCLN, IL6ST, PSMD13, SEC62, MRPS5, ASIC1, ARPC5, POLR3C, SF3B4, ARRB1, DHX58, RECK, EPHA5, DNAJB1, SOCS6, GLUD1, TWIST2, SEC11C, SMAD9, SPP1, SEMA3A, PLRG1, ABLIM3, KCNQ4, SOX4, AMPH, IL23A, POP1, RPSA2, RYR2, DLG4, EPHB3, MRPL18, PSMD7, ARAP3, PABPC4, GSTP1, ATP1A1, SNAI2, POLR2H, FUT1, FUS, SERPING1, MRPL24, ANAPC2, ITGA3, KIF23, PRPF19, PLK1, PLCB1, ALG8, IL1A, DYNC1I1, AR, PLA2G4A, CXCL11, DOCK1, EPS15, HSPH1, ALDH1A3, CD274, IL24, FUCA1, RPL13, ISG15, SDC4, B4GALT1, TNFRSF25, IL12A, SPRY2, MAPK3, EHD4, RPS9, EGLN2, UBE2A, ICAM2, WASF2, RNF125, SKIC8, RFNG, ST6GALNAC6, SEC31B, KCNMB4, HSPD1, MECOM, AP3D1, SSR2, SUPT3H, NOTCH3, RB1, NEU3, PPP2R5A, SEC61G, TRADD, XRN1, WNT10B, PROS1, MYL6B, DNAJC1, ACOX3, CDK14, IL18R1, UBE2K, TNF, SHANK3, RAC3, NR1H3, SHANK2, ZMAT2, MAP2K3, MDM2, RPS6KA2, MRPL1, PLXNB2, SLC27A1, C1R, ATP6V1E1, RPS6KA3, NCOA4, RPL6, IL7R, SNRPA, EPB41L3, ADRA1D, GOLPH3, PLCE1, ORAI2, IL17RA, DPYSL2, RSL24D1, SEC31A, FGF11, PDCD1LG2, CXCL12, NCAM1, FOSL1, DNAJC10, HERC4, KDSR, ACER3, POLR1B, ACADM, H2BC12, MAPK14, PIKFYVE, F2RL1, MCOLN1, ATP6V0A4, NLGN4Y, UBE2D2, ACAT1, MED4, CCDC12, LLGL1, TJP3, ALDOA, TUBA3C, IL21R, RHEB, PPP2R1A, MEF2A, PPP2R3A, EIF3D, MGAT4B, HK1, MRPL3, MRPL13, TYK2, MMP9, HMGA2, POM121, KARS1, HLA-DPB1, TH, SUMO3, ITGA6, ILK, STX11, DAAM2, MAP2K4, PIGK, CHMP7, CDC25A, FARS2, F5, DVL1, SMAD7, POP4, SCNN1G, RPS10, FOXO1, ARPC3, PIM1, LAMB2, ARHGEF11, CTSC, WARS2, ACTG2, SUMF1, TOB2, IL1R1, TSG101, MRPL9, LIMK1, GALNT5, SENP2, GABRE, CD14, SAR1B, GLUD2, KIF5B, CALD1, PPP3R1, IFNAR2, MPHOSPH6, SRSF6, CDC34, ADORA2B, WWP1, POLR1F, IRAK4, RAMP2, EIF3C, MOGS, PKM, LDHB, SLIT2, ATF4, PORCN, SORBS1, BEST2, DNM2, GRK3, GUCY1A1, KIT, EFNA1, ENPP2, GLI2, TNFRSF1B, PFN1, TNFSF13B, OR52N2, MYL6, HDAC4, CD70, MYH14, MED16, CYP1B1, MARCKS, CA2, PFN4, VPS4B, HDAC6, GEMIN7, MRPS18B, TRAF6, EXOSC4, ST3GAL1, SAR1A, UBE2G1, PIK3CB, DNASE2, EPHX1, PIK3CA, PUF60, P2RX4, NUDT16L1, GCNT3, EIF4G3, UBA52, CSF2, MEF2C, RAB3B, RAB5B, MRPL22, GALNT2, EIF3H, GABRP, MRPL11, BCL10, TRAF4, MAPK13, ARPC2, HRH1, SMO, S1PR3, FZD9, ZFPM2, TRAF2, FST, PHKB, UBXN6, ETV7, NEGR1, INHBB, DCN, GABRG2, RBL1, NLK, PRLR, NOD1, PSMB10, KDR, TRPC1, MAP3K5, UPF2, MLLT3, AGRN, RPL15, B4GALNT1, CUL4B, B4GALT3, BIRC5, YWHAB, RIPK1, NECTIN4, RPN1, RPS6KA4, BID, HHIP, FBXO2, TFE3, PLXNA1, ZBTB17, UBA1, PLXNC1, MME, EPAS1, TFPI, UBE2Q2, YOD1, MRPS9, SLC38A5, CNOT3, CTTN, GNA12, TIMP3, DCTN4, PDIA4, NCK2, ITPR2, MYLK4, PLTP, POP7, ARHGEF12, GANAB, IL15, PLAT, BUD31, HLA-DRA, ST6GALNAC4, DPM1, FRAT2, CDC26, PPIF, PLEKHO2, SHC3, GEMIN5, UBE2D3, SSX1, MRPL16, ACAP2, POLR2F, IQSEC1, STUB1, TPR, HHEX, MID1, FRS2, INHBC, CD38, ALDH7A1, C3, NEO1, PPP1R15A, PSTK, KCNJ12, NCF1, UPF3A, NLRP3, RXRB, COL3A1, DUSP1, CACYBP, THY1, HNRNPM, BCL2L1, RAC2, EIF2B3, GALNT6, TUBA1C, E2F5, LPCAT2, TANK, SEMA7A, IL11, SDC1, CHMP5, TICAM1, RPLP0, PAFAH1B1, POP5, PRICKLE1, PTPN11, JAK1, RPL27A, STT3A, PML, VANGL1, A4GALT, PRPF38B, EIF4E, SART1, COL4A1, HDAC2, ACP5, PSEN2, ATM, CASP7, SP100, NUP98, PLA2G4B, H2BC21, RPL34, ANAPC5, MYD88, DAB2, IFIH1, RAC1, COL1A1, RAB31, PAK6, ARFGAP2, CCL2, DNMT1, RPS27A, IRF3, APC2, ATP6V1H, JUP, RALA, KIF5C, PXN, AFDN, WNT5A, MED12, ORAI1, DET1, ID1, RPL27, DDB1, BIRC2, FGF13, RARS2, GLO1, B3GALNT1, MAGI2, ATF1, MAOA, DIAPH1, AVPR2, GABRA3, LYL1, LMO7, GTF2H1, EPHA1, AKT3, VPS36, CXCL16, HMMR, RAP1B, EZR, CX3CL1, NSD2, GRK5, PTPN6, TRA2A, SMAP2, TNFRSF10C, DDB2, IL22RA1, COL5A2, CLDN23, PSMD2, CD8A, TNFRSF11A, MMP1, CSNK2A2, ALG1, ID3, TAF15, GABARAPL1, EZH2, HOXD10, SIAH1, B3GNT4, DNAJC3, ITPKC, XIAP, MRPS12, PSMD8, ITGA2B, NUP43, ETV6, LAMA2, CPLX1, GHR, EIF3G, KIDINS220, MYL9, NCOR1, FGF5, COL11A1, UBA6, BET1L, PPP2R2C, SELL, FGFR4, NAA38, CDH2, DPAGT1, UNC5B, FMN2, KDM6A, BMP8B, IL13RA1, TCF7L1, UBE2L3, ERG, F11R, CTNS, LUM, PPIL2, CCNG1, SLC12A2, HDAC3, PAX8, DPM2, NCBP1, EPN2, HSPA9, STX18, GAD1, FOXO3, UBA2, CTNNBIP1, MAP3K1, EEF1A2, BCL2, NFKB2, RHOBTB2, STAT1, GABARAP, SPRED3, SRF, OLR1, CTNNB1, WNT6, ITGB7, DARS1, NR4A3, SUFU, KPNB1, MRPL15, MSH2, RPS4Y1, NECTIN3, MUC7, LRRC4B, PIAS4, GM2A, TF, POMP, SRSF7, CSNK1D, ITGB1, SRGAP3, RPP38, RPL3, PDGFRB, MGST3, CSNK1A1, GSTM3, RPS21, MAOB, LPCAT4, HDAC8, MYH3, PSAP, HTR2C, RBM8A, TUBB2B, DAPK1, WNT7A, MRPS21, AARS1, NXT1, CADM1, ST3GAL3, CANX, TBK1, SHANK1, NUP88, PTPN1, ID2, PLA2G12A, IL1B, POLR3H, KCNN4, LMO2, PIGB, SLC1A1, POLR1E, GAB2, HDAC7, GRK2, ATP1B1, MAN1B1, ADCY6, HDAC5, GEMIN6, CASP8, OTUD5, SCN1A, PREB, BAG2, FXR2, GABRA2, RASGRP1, INPPL1, ALDH3A1, PRPF40B, CTSA, ATP6V0D2, VDAC1, CCNA1, GADD45B, B3GALT4, AP2M1, RAB5A, PRPF38A, EHD2, ARAP2, COL27A1, PLA2G6, PSMB9, MYH15, ERO1B, CHRM4, PAK1, GPR156, RPS6KA6, FZD10, NRAS, ATP1B3, EIF3CL, NKD1, ACSS1, WFS1, ALDH9A1, CUL7, COL2A1, FZD1, NGF, RAB22A, SH3GLB1, HLA-C, SEMA6A, PSMD1, NFASC, PPT2, CASP10, POM121C, BCL6, ATP6V1C1, NAGLU, AP1M2, RUVBL1, RPS18, CD46, ICAM1, THBS2, PKMYT1, AZI2, ABL1, SH3GL1, MKNK2, RPP14, PARVA, SPHK2, ERCC8, MRPL35, HNRNPA3, ATP6V0E2, EIF2AK3, ARHGEF6, CHMP4B, HGSNAT, RBMX, VDAC2, PLA2G2A, KLHL9, CCL26, TNFSF15, CLDN9, LTB, SPRED1, NXT2, COL21A1, ERN1, GNAL, CLN5, IKBKE, LDB1, CFB, EPHA3, TJAP1, UFD1, NTF3, RPL19, P2RY6, BTG1, UBE2G2, CAMK2D, GLUL, RAE1, SLC25A4, DAPK2, CHRM3, GRIN3A, GNB4, B3GNT5, RPS14, IFNGR1, PLA2G4C, SLC18A2, PPIL1, CBLB, SEMA5A, LEPR, SAE1, HSD11B1, WNT4, DYNC1LI1, DEGS1, COL5A3, TXK, GTF2IRD1, ARHGEF4, TUBB, CYBA, C1S, DPM3, SRSF1, SRSF9, SNRNP27, PSMB4, RAB11FIP1, SIPA1, EIF2B1, WNT3A, SEMA4B, PTK2, FES, RALB, ARRB2, TUBA4A, ARAF, E2F4, NFATC2, CXCL3, VANGL2, PYM1, PIK3CD, GRM3, VDR, MMP2, ME2, ACVR2B, DBI, SEMA3C, UGT1A6, GPC1, TLR3, FOLR1, HAGHL, ETV1, MLH1, CCNB3, VCP, TRAK2, VAMP8, MAPK12, RASGRF1, SRP19, TRPA1, IMMP2L, EEF1A1, GRK6, CDC42, SH3GLB2, CCL5, HLA-DMA, BRCA2, NLGN2, P2RX6, GNG10, DNAJC5, PSMB3, IL13RA2, STMN1, PDCD6IP, SEC61A1, GGA3, MAP2K1, RPL18A, LPCAT1, ST6GAL1, SLC16A2, RPL12, WBP11, DDX39B, STAT6, WNT7B, XPO1, YWHAQ, HAP1, PAK3, DOLPP1, TBP, CLDN15, LYN, STX6, SMURF2, PRKCE, AP3M2, SCD, MRPS15, ST3GAL6, MSH3, CERS5, L1CAM, SMPD3, BAK1, BMPR1B, ETV5, FMR1, BTG3, PTEN, LARS2, MRPL21, RBM17, CD59, ITCH, PIP4K2A, PIGV, S1PR5, ZCCHC7, PRKG1, DDOST, HEXB, SLC16A10, ATP2B1, CDC23, IL20RB, RALBP1, PLOD3, PSMB8, CXCL9, IL15RA, IGF2R, PIWIL4, GUCY1B1, NUPR1, LAMC1, RAB7A, RAPGEF3, CLCA2, VCAN, PSMB1, MAG, SCP2, PPP3CC, ATP6V1B1, VTCN1, SGPP2, RASA2, FZD6, NOG, SNRNP200, LAMA1, COL12A1, FGF19, TGFBR2, FZD4, AP1G1, DOT1L, WNT3, MAPK1, MRPL20, SMAD2, EHD1, PTAFR, GALNT1, TNFRSF8, CDC20, SEMA6C, CALCRL, RPP30, NARS1, EGFR, GXYLT2, GNAS, PFKFB2, PPP1CA, POLB, ITGA9, CA12, NCOA1, CDC40, GLI3, STAM, BRCA1, PSMC3, PRKACA, ACTN4, CST3, PLCD1, QRSL1, EXOSC7, GSTM2, PAN3, BAIAP2, CSF3, CXCL2, DCTN2, MED24, EDEM1, C2, SMAD5, MYO10, F2R, BTG2, TNXB, CASP9, CHERP, RPS12, JMJD1C, ENTPD4, UBQLN1, CCNB1, SNRPD3, RPL13A, JUNB, ST3GAL5, NTRK2, PAN2, TUBA1B, GTF2H2, CD22, CREB3L2, PFN2, RPL36, SLC45A3, PLA2G4E, CDH4, MPDZ, CFLAR, C5, IRAK3, ARHGEF7, SNRNP40, EPB41L1, RPL37, PRKCQ, MAN1A1, SNAP25, IL6, RELB, ACOX2, PPARG, UBE2J2, DHX16, NUP153, OS9, YWHAH, PIGS, CPT1A, ARPC1A, MRPL10, JAM2, CDKN1B, EIF3B, LARS1, TIMP1, CDKN1A, ACACB, CDH3
Column: 41598_2017_19010_MOESM13_ESM.xlsx-COMPARED_GENES-INVASION_AND_METASTASIS_X_OTHER_CANCER_TYPES; 41598_2017_19010_MOESM12_ESM.xlsx-COMPARED_GENES-INVASION_AND_METASTASIS_X_OTHER_CANCER_TYPES
Caption: was applied to all 3717 DEGs found in our analyses of q-values (Supplementary Table **6D**)  Supplementary table 6D

Genes (19): OPN4, ZSCAN23, FOXL2NB, CLCNKB, ABO, ERVV-2, PDK4, NLRP12, CRH, SFRP2, BEX1, UGT3A2, GABRE, ADAM33, ACSM5, CYTL1, EPYC, PLIN2, RGS7
Column: 41598_2017_19010_MOESM5_ESM.xlsx-q-values-Unnamed_1
Caption: Supplementary table 3B

Paper: PMC5792437 (part 15 of 66)
